Source: Rummagene, which extracts columns of genes from supplementary tables. Genes are given as human symbols even where the study used another organism, and not in the table's order.

Genes (10): ATP5PF, F10, F11, F12, F2, F3, F5, F7, F8, F9
Column: biomimetics-10-00788.nxml-Table_3-No

Paper: PMC12650757
